Paper: PMC11812122
Gene lists read by software from the paper's tables and supplementary files (Rummagene). Names were converted to human gene symbols, whatever the organism studied; row order is not kept.

Column: CTM2-14-e70043.nxml-TABLE_1-Patient
Genes (6): C6, C2, C5, TMEM245, C3, C4A

Column: CTM2-14-e70043-s005.docx-0-Upstream_Regulator
Genes (335): CAPN6, CDK12, TRPS1, UPF1, CDK6, TOR1AIP1, KIF3A, YAP1, PSMB5, SLIT2, SIRT1, NSRP1, TAL1, CAB39L, STOX1, ESR1, EN1, KDM3B, CDKN1A, H2AZ1, TMTC3, TFE3, CNOT7, CXCL12, MAP3K12, CAVIN3, MTLN, HIBCH, IL15, POLRMT, PRKAR1A, MALSU1, RPS11, RAPGEF1, ATF3, BIRC3, FBP1, TP73, ID3, PPP1R1B, PAWR, TWIST2, PIMREG, FLCN, EGLN2, ALKBH1, BANF1, TRAP1, NSUN6, MYO1B, GSTA4, IFT88, ERG, NUPR1, TRIM2, HSP90B1, RFX1, MKI67, LDHB, LONP1, SRF, ESR2, CD44, FGF7, EOMES, SFPQ, FBN1, E2F4, PTBP3, MAX, XBP1, GNA12, COPS5, RSF1, ITGB5, E2F1, NSD2, NME1, DDX3X, ETV3, TIA1, ARID1A, CD3E, APOC3, PRL, JMY, SAFB2, TFAP2A, POLR3G, KIF26A, HAX1, LLGL2, RFX2, ATM, CDK4, RC3H1, TAF1D, ARL4D, SREBF1, IGFBP2, FGFR1, AMFR, SSBP1, MYBL2, ERBB2, DNMT1, POLG, HINT1, HSPA5, SUZ12, GNL1, MAP2K5, CA9, LARP1, SRSF1, CUL7, MDM2, MASTL, TWIST1, TSPYL5, HAS2, UQCC3, NTRK1, LAPTM4B, MIEF2, OSBPL8, MAPK1, ETS1, CYB561A3, NUP107, ANXA2, PML, IKZF1, UBA1, INSIG1, BRCA1, LIN28A, CCN5, ATF6, NUDT21, E2F3, SPP1, RBX1, FAM117B, ZBED6, NRF1, CLOCK, MRPL12, PCGF2, PRKG1, USP7, ALKBH7, DPH5, CD24, TNFRSF9, FAM120A, KRT19, CKAP2L, PAPOLA, RARA, HEMK2, HNRNPA1, SOX4, PARG, RHOJ, RAB1B, SETBP1, NPPB, TRIB3, POGLUT3, HELLS, MYC, TGFBR2, CCND1, FOXM1, TP53, NFE2L2, RB1, PAX5, EIF4G1, PSME3, KDM5B, INHBA, BACH1, TOP1MT, BIRC5, AREG, ZNF598, ELF5, DNAJB11, ATG7, YY1, NR1D1, HK2, OVOL2, PKM, ZEB1, IFNL1, RPS7, ZNF281, PTP4A3, DOT1L, EGR2, NDUFA13, F3, CTSB, RBL2, TFEB, DCK, PSEN1, IFNAR1, IFNA2, PTPN2, BMPR2, ALOX5, RCN3, PSMD10, CHEK2, THOC5, MMP12, RPA1, TNFSF10, MRPL14, HSP90AA1, MBD2, CYGB, SLC29A1, GSK3B, SLC2A3, IL31, CST5, HSP90AB1, DLX1, PTBP1, AR, PTPRR, SLC39A8, INPP5F, RABL6, PTCD1, RAC2, S100A4, ING1, ITPR2, ESRP1, MMP9, PLD3, SMOC2, HSF1, TNFSF13B, MAGI1, PTPN6, EIF4E, PLA2R1, SETDB1, NUCLEOLIN, LIN9, RAD51, TCF4, THEM6, NSUN2, OGA, PRKN, CDH1, TRIM65, PRRC2B, SPDEF, UBA2, DAP3, PUM1, ELAVL1, FBXW7, MAPK9, SP4, MYCBP, GFI1B, EIF3A, NEUROG1, CELF2, GLS, ZBED1, RNF181, GFM2, CUL4B, CLPB, TXNIP, KLHL42, FGFR4, SRSF3, TREX1, HNRNPA2B1, RBFOX2, DHPS, CUL3, CCNK, NDRG3, BARX2, MDGA2, NR3C1, RNF34, NR4A1, SPOP, SF3B1, PCBP2, FUS, ETV6, HGF, KDM1A, BPIFB1, SRPK1, MYCN, PDK4, IDH2, NUP133, SYVN1, STX18, SCAP, ROR1, NOTCH1, HAS1, NSUN3, FZD8, CNTNAP4, DDX5, CCAR2, AKT1, E2F6, STX3, MITF, VCP, ZHX2, YARS2, KDM5A, RNF5, PPOX

Column: CTM2-14-e70043-s002.docx-0-Upstream_Regulator
Genes (223): RETREG3, PKM, SMARCA4, NGEF, GFM2, JAK1, TEAD1, SPDEF, NFIC, FZD8, S100A4, CEBPA, THY1, SNAI1, EGFR, GLS, UHRF2, BTG2, EN1, SIRT6, CHI3L1, TWIST1, NEUROG1, VHL, PIWIL1, MRPL12, GLI3, PPARA, ZAP70, CEBPD, OGG1, XBP1, SSTR2, PNKP, EOMES, ST6GALNAC1, FOXC1, SLC25A5, STK26, SAFB2, FHIT, PTCD1, RBM5, HFE, DLGAP1, MAOA, IGFBP4, PRKG1, UBA1, SMAD3, SIX1, MYOC, HBEGF, EBI3, JUN, MAFB, USP8, LGALS1, FBXW7, GNA12, FOXO3, TRPM2, SIN3B, IGFBP2, TREX1, PLA2R1, MACROH2A1, HDAC3, UQCC3, MRTFA, ZDHHC2, HYAL1, PADI2, GLI1, C3AR1, DLX1, PPARGC1A, ATG7, TRIM21, BMPR2, DEF6, FOXO1, BMP7, MED16, EP300, TEAD4, SP3, S100A10, FGF12, NPM1, TP73, ESR2, MTO1, TMTC3, TP53, DUSP4, TBX5, KL, HIF1A, MYOCD, CTR9, PPARG, TNFAIP6, BLM, KDM1A, ATG5, NME1, NSUN6, MAX, AHR, PDGFRA, NCOR2, GLIS1, RUNX2, PIK3CA, CST5, ACTG1, KRAS, GLI2, ZC4H2, RAB4A, OGA, ADAR, CUX1, HNRNPA2B1, SF1, METTL3, TBXT, SMARCC1, MECP2, SIRT1, TEAD2, RCN3, IL6, HGF, HSPA5, TGFBR2, DICER1, RBM3, YTHDF3, YARS2, PDGFRB, SDCBP, AIF1, IMMT, ELANE, MRPL14, PRMT1, INS, BSG, TEAD3, POU2F1, FOXA1, CARM1, RNASEL, DCLK1, YAP1, RAI14, DAB2IP, CEBPB, TGFB2, SMAD1, ID1, APLN, SND1, MRTFB, TGFB1, SRF, NODAL, NDRG3, HAND2, N4BP1, EPAS1, IL13, FBN1, NR4A1, RARA, STAT3, SMC3, SMAD2, TIA1, CLOCK, FAM117B, PTPRR, NFE2L2, LARP1, SAFB, ITGA11, MTA1, BANF1, SMARCD3, USF1, NELFCD, MMP12, SORL1, KDM3B, ITGAV, NLRC5, VGLL3, TNFSF12, LIN28A, TSPYL5, PLAU, E2F3, ADGRE2, ALDH2, TMPO, GSTO1, MYC, CYBA, ZBED6, SP1, FGFR4, HTR1A, POLR3G, INHBA, ZBTB7B, RASAL2, GATA6, SYVN1, RAD21, ZKSCAN3, ZEB1

Column: CTM2-14-e70043-s006.docx-0-Upstream_Regulator
Genes (378): CDKN2AIP, SRC, IKZF1, ZC4H2, SKP2, IGF1R, CUX1, PCBP2, GSTO1, KRT17, CDK19, ASAH1, AKT1, SIN3A, ERBB3, CCN6, CYB561A3, ALDH2, SALL4, SBDS, FZD8, TNFSF10, LEP, CSF1, WWTR1, UBA1, HIF1A, GDF2, PPP2CA, TEAD4, MAX, NDUFA13, RUNX3, CDK4, WNT3A, BRAF, HGF, SCD, WDR73, SF1, TRAP1, ST6GALNAC1, TGFA, SNAI2, MTO1, PTPN6, EHF, KLF6, CALR, GPER1, ERG, ISG15, RUNX2, SPARC, IDH2, RELA, HNRNPA2B1, BCL6, CAB39L, SMARCA4, FDX1, TNFAIP6, DHX9, GLI1, PTPN3, ELAVL1, PTEN, KLF5, IRF3, IL2, ERN1, RNF31, CTNNB1, TRPC1, PRDM4, XBP1, TP73, BMP7, CDK2, RPS15, ECM1, NOTCH1, LIN28A, STAT2, IL17A, FGFR3, LAS1L, PUM1, BRD4, HERC3, MET, HSPA5, NTRK1, RBPJ, PTGES, BCL2L1, IKZF3, PAK1, NDRG1, EIF5A2, MAP3K12, RBM5, ANXA2, NEUROG1, ADORA2A, CAV1, BAP1, HOXD13, HMMR, DAB2IP, TFRC, SMAD1, SHH, ENO1, EP300, MYL9, ZEB2, SMAD3, MMP1, FOXO1, NCR2, A2M, ARID2, IFNG, CDKN2A, NRG1, FOXM1, RBCK1, AZGP1, EGF, HSF1, PAK4, MYB, SMAD2, SYK, FOXF2, PRDM5, NPM1, IL6, THBS4, FTO, INS, HDAC2, ETV5, PTTG1, TWIST1, SAFB2, STAU1, CEBPA, CDK8, NNMT, HAVCR1, YAP1, VCP, EPHA2, SH3KBP1, E2F3, ITGA11, MACROH2A1, KRAS, IRF4, PLA2R1, ATF4, ATG7, PGR, SPDEF, NUP62, CEBPB, ATF6, MAGI1, TEAD1, NSD2, NAMPT, RASAL2, CLU, DLX1, SMAD4, MOS, IL13, ROR1, TP53, BLM, MED16, MYH9, CAPN6, SPHK1, TCF4, EZR, OGDH, HDAC6, MAPK9, CEBPD, EPCAM, WBP2, ZBTB7B, METTL3, SERPINE1, TGFB1, BAG1, SF3B4, FGFR4, PKNOX2, RPS6KA3, BLACAT1, TRIB3, CRP, THEM6, CD24, NR3C1, SMURF2, CDH1, PPP1R13L, VDR, TUBB4A, PPARG, S100A4, SOX10, TEAD2, SYVN1, ADAM32, PTH, MAP2K1, LRP6, TET2, SORL1, RNF20, SRF, SP3, SOX4, CCN5, E2F1, FN1, TNF, NANOG, INSIG1, MED1, MAPK3, RAC1, MXI1, TP63, COL18A1, RPS20, OVOL2, LACTB, IDO1, DNMT3B, FOXP1, RNF2, MCAM, NR0B1, SNCA, SNAI1, CLDN7, FOXA2, DKK1, SLIT2, ERBB2, MYC, NOX4, ST6GAL1, SMARCD3, UQCC3, BRCA1, CRTC2, PBRM1, MFAP5, ATP6V1C2, ATF3, EIF2AK4, CD274, RRP15, ATF2, CIP2A, CDK5, KDM1A, RPA1, NDRG3, NSUN6, QKI, LRRFIP2, MTDH, NFKB1, NFE2L2, VHL, HLX, MAPK8, ELK1, IGF1, PADI2, HAND2, ARHGAP4, AR, USP36, RNF187, RAD51, GATA4, MAPK1, UHRF2, ZBTB48, L2HGDH, TARBP2, SIRT6, KIF4A, FHIT, SPP1, CLCA2, F7, SPZ1, MNT, FOXO3, ESR1, NEDD9, ESR2, TERT, AURKB, RRAS2, CCN3, GPAT4, CDKN1A, MYOC, RARA, MTOR, SP1, NOTCH3, CTBP1, FA2H, ISLR, LDB1, OTUB1, SKI, PRKCA, CD44, GLI2, ATM, LOXL2, FOXA1, SPI1, TGFB2, EZH2, MRTFB, FOXC1, MAOA, FIGLA, PARP1, HOXA5, SUZ12, SIRT1, SIX2, TGFBR2, KDM3B, EFNA1, STIM1, PCSK9, SOX9, DNMT3A, RYBP, UPF2, NCOA3, INHBA, COPS5, SIN3B, AKT2, ADGRE2, SATB1, TWIST2, PDX1, SENP7, KLF4, FOXO4, ODC1, PTP4A3, CBX3, PIK3CA, SSTR2, OGA, SREBF1, STX18, ARID1A
